Paper: PMC3904697
Gene lists read by software from the paper's tables and supplementary files (Rummagene). Names were converted to human gene symbols, whatever the organism studied; row order is not kept.

Column: 1471-2164-15-43-S1.doc-0-Gene
Caption: derived day-7 blastocysts (n = 20) were transferred singly to the recipients to generate day-**1**  Additional file 1Is available with the online version of this paper which contains detailed experimental procedures, result of primary analysis as graph (Figure S1, S2 and S3), a table (Table S1) listing the primers and oligos used in the experiment  Click here for file
Genes (13): ADAR, DROSHA, FMR1, GAPDH, GEMIN4, GEMIN6, GEMIN7, POLR2A, POLR2G, RANGAP1, XPO1, XPO4, XPO5
